Gene lists read by software from the paper's tables and supplementary files (Rummagene). Names were converted to human gene symbols, whatever the organism studied; row order is not kept.

Genes (9): LGALS8, NBN, DEFA6, PPFIBP1, STAM, CXCL3, ADH6, PSMB7, PAH
Column: v1.xml-Table_4-Gene

Paper: PMC4090387
